Paper: PMC6976524
Gene lists read by software from the paper's tables and supplementary files (Rummagene). Names were converted to human gene symbols, whatever the organism studied; row order is not kept.

Column: 41388_2019_1023_MOESM3_ESM.doc-0-Gene_name
Caption: were downregulated >1.5-fold in the active PLK1-driven invasive cells (Fig. 5e and Supplementary Table **S2**)  Supplemental Table S2
Genes (35): S100Z DNAJC12 TNFRSF9 PRAMEF20 VPS52 ZNF544 ATP6V1G3 FOXA2 TRAPPC8 TMEM230 PJA1 EFHC2 GLOD4 SYT4 ZNF586 SLAMF6 FREM3 STARD4 NAP1L3 WDR77 EIF2D STYK1 WDR72 ZNF322 HUWE1 ZNF786 KRTAP5-9 SERHL2 NUDT4 DENND1B PMP22 ST8SIA4 RNF113B HKDC1 KRT20

Column: 41388_2019_1023_MOESM4_ESM.doc-0-Target_Gene
Caption: system (Roche). The sequences of primers used for the qRT-PCR are in Supplementary Table **S3**  Supplemental Table S3
Genes (13): SNAI2 PLK1 LCE3D TNFAIP6 VIM ZEB1 CD44 CDH1 SNAI1 LAMC2 GAPDH CDH2 TWIST1
